Source: Rummagene, which extracts columns of genes from supplementary tables. Genes are given as human symbols even where the study used another organism, and not in the table's order.

Genes (5): MYC CDK12 FGFR1 AR TP53
Column: ijms-23-13426.nxml--Unnamed_0

Paper: PMC9659116
